Paper: PMC10686173
Source: Rummagene, which extracts columns of genes from supplementary tables. Genes are given as human symbols even where the study used another organism, and not in the table's order.

Column: CAI2-1-328-s003.docx-0-Gene_markers
Caption: Supporting information  Click here for additional data file
Genes (52): IRF5, CEACAM8, STAT1, KIR2DS4, KIR2DL4, STAT3, HLA-DRA, CD163, STAT5B, CD3D, KIR2DL1, CD8A, NOS2, CSF1R, CTLA4, MS4A4A, KIR2DL3, PTGS2, GATA3, CD2, IL17A, CD86, CCL2, STAT6, CD8B, LAG3, STAT5A, NRP1, FOXP3, HLA-DPB1, IL13, HLA-DPA1, CCR8, CCR7, KIR3DL3, ITGAM, IL21, STAT4, CD68, TBX21, CD79A, HLA-DQB1, CD19, BCL6, GZMB, KIR3DL1, IL10, VSIG4, CD1C, CD3E, KIR3DL2, ITGAX
